Paper: PMC9862109
Gene lists read by software from the paper's tables and supplementary files (Rummagene). Names were converted to human gene symbols, whatever the organism studied; row order is not kept.

Column: sensors-23-00939.nxml--Unnamed_0
Caption: **Table 4**  Averaged PQV and GMMR of the first resonance for configurations 1, 7, 9, and 10 for pipes with lengths of 283 and 340 mm283 mmC1C7C9C10
Genes (7): C12orf57, C9, C7, C6, C4A, C5, C2
